Paper: PMC11682253
Gene lists read by software from the paper's tables and supplementary files (Rummagene). Names were converted to human gene symbols, whatever the organism studied; row order is not kept.

Column: 41598_2024_83184_MOESM3_ESM.xlsx-S10-SYMBOL
Genes (477): AATF ABCA4 ABCB1 ABCB4 ABCB8 ABCC5 ACAA1 ACACB ACADL ACO1 ACOX3 ACSBG2 ACSL4 ACSL6 ACSM3 ACTN1 ADA ADGRG6 ADPRHL1 ADTRP AGER AGTRAP AICDA AIG1 AIMP1 AKR1C3 ALB ALDH2 ALG3 ALMS1 ANGPT2 ANO1 ANXA3 APP AQP9 AREG ARHGAP10 ARL4D ASNS ATG5 ATIC AURKA AXL B3GNT8 B4GALT3 BAK1 BARHL2 BCL2 BEST2 BID BNIP3 BOC BRAF BRINP1 BUB1B C6 CALML5 CAMK2N1 CAPN10 CARD11 CARS1 CASP1 CASP3 CASP8 CAV1 CAV2 CBLN2 CCDC92 CCL22 CCL5 CCR4 CCR7 CD2 CD3E CD5 CD79A CDKN1B CDKN2A CES1 CFAP184 CFLAR CHAD CHGB CHMP1A CHMP3 CHMP7 CHST15 CKS2 CLCN1 CLEC3B CMTM7 COBL CPVL CRYAB CSNK1E CSRP2 CSTA CTH CTLA4 CTSG CTTN CXCL1 CXCL8 CXCR4 CYP26A1 CYP27B1 CYP2D6 CYP2J2 CYP4F12 CYP7B1 CYP8B1 CYTIP DBP DDIT4 DDX11 DEFA3 DEFB1 DEPDC1 DKK1 DLGAP1 DMBX1 DMP1 DNMT1 DOCK8 DSG2 DYNC1I1 E2F1 ECHDC1 EGFL6 EGFR ELANE ELOVL6 EMP1 ENDOU ENDOV EP300 EPHA3 EPHX3 EPO ERBB3 ERMP1 EXPH5 F2RL1 F2RL2 F3 FABP3 FADD FAP FCGBP FCRLA FDCSP FGD3 FGF17 FGF9 FMOD FN1 FOXA2 FOXD2 FST FTH1 FUT2 FUT6 FXR1 G3BP1 GAL GALNT14 GALNT16 GAS1 GLDC GLS2 GNG8 GNPDA1 GNRH1 GPI GPR27 GPX2 GRB14 GRIA3 GSDME GTSE1 GZMB GZMH H2AZ1 HADHB HAGH HBEGF HCAR1 HDAC2 HDAC3 HK1 HMGA1 HMGN1 HOXA9 HOXB9 HPRT1 HS3ST1 HSP90AA1 HSPH1 HTR1D ICOS IER3 IFI27 IL12A IL12RB2 IL17A IL1A IL1B IL1RAP IL21R IL6 ILF3 IQGAP3 ISG20 ITGA3 ITGA5 JCHAIN JMJD6 KAT2A KAT2B KAT6A KAT8 KCNG1 KCNMA1 KCTD12 KIF13B KIF23 KLHDC7B KLHL35 KNSTRN KRT2 KRT23 KRT8 KYNU LAMB3 LAMB4 LAMC2 LAMP1 LASP1 LBP LCN2 LCORL LCT LDHA LGR5 LHPP LILRA6 LPIN1 LPL LRRN4CL LSAMP LYRM2 MAGEB2 MAGEC3 MALSU1 MAP2K1 MAP2K7 MAP3K5 MAPK3 MAPK9 MASP1 MB MCL1 MCM4 MIF MLLT3 MLN MME MMP1 MMP10 MMP3 MMP8 MMRN1 MNX1 MTHFD2 MYO1H MYO9B NCOR2 NEDD4 NELL2 NF2 NKX2-3 NLRP1 NLRP2 NLRP3 NLRP6 NMD3 NOD1 NOD2 NPFFR2 NPM3 NPPC NPY NR4A1 NRG3 NRTN OLR1 ORAI1 OSM OSTC OSTN P4HA1 PACS2 PCED1B PCGF2 PCK1 PDE4B PDE4D PDE6G PDK4 PER1 PER2 PER3 PGK1 PGLYRP4 PHKG2 PHYH PIP5K1B PLAU PLAUR PLEKHG2 PLIN5 PLOD2 PLS3 POLE2 POLH POU3F1 PPAN PPARG PPID PRAME PRKAA2 PROSER2 PRPF31 PSMA1 PSMD2 PTGDS PTGES3 PTGR1 PTX3 PVR PYGL RAB11B RAB24 RAMP2 RBMX RFC4 RFTN1 RGS16 RHEX RHOT1 RIMS3 RNGTT RORB ROS1 RPL23 RPL28 RPP38 RPS28 S100A4 S100A9 SAR1A SCARA5 SCARB1 SCG2 SCG5 SCGB3A1 SCN1B SCO2 SELENBP1 SELL SEMA3A SEMA3C SERPINE1 SFMBT1 SH3BGR SH3KBP1 SHOX2 SIRPG SKP1 SLC25A17 SLC26A9 SLC2A3 SLC38A7 SLC4A9 SLC7A11 SLC7A2 SLC7A5 SLCO1B1 SLCO1B3 SMAD6 SMS SMTNL2 SOCS1 SOD1 SPAG16 SPHK1 SPINK5 SPINK6 SPINK7 SPOCK1 SPOCK2 SPP1 SPRR2E SPRY4 SRPX ST13 STAR STC1 STC2 SULT1B1 SUSD1 SYCP2 SYT14 SYT17 TAC1 TAFA4 TBC1D10C TCEA3 TDRD5 TEX101 TFRC TGFBI THBS1 THRSP TMEM150C TMT1B TNF TNFRSF12A TNFRSF13B TNFRSF17 TNFRSF18 TNFRSF19 TNFRSF25 TNFRSF4 TNFRSF9 TPP1 TPSAB1 TRAF5 TRIB3 TRIML2 TSPAN11 TSSK6 TTLL1 TUBB3 TWF1 TWIST2 TXNRD1 TYK2 UBB UBE2C ULBP1 ULBP2 ULK1 USP49 UTY VDAC1 VEGFA VRK1 WDFY3 WDR45 WNT7A YARS1 YEATS2 ZAP70 ZBP1 ZC3H12D ZCCHC12 ZFR2 ZNF197 ZNF382 ZNF385A ZNF418 ZNF541 ZNF556 ZNF566 ZNF697 ZNF732

Column: 41598_2024_83184_MOESM3_ESM.xlsx-S11-gene
Genes (756): ABCA3 ABCA4 ACBD7 ACER1 ACSM3 ACTG2 ACTN1 ADAMTS15 ADAMTS6 ADARB2 ADD2 ADGRG5 ADGRG7 ADH1C ADRA2C AJAP1 AJM1 ALKAL2 ALX4 AMIGO2 AMY2B ANKRD1 ANKRD34B ANO1 ANTXR2 ANXA10 ANXA13 ANXA9 APCDD1L APLN AQP10 AREG ARHGAP26 ARHGAP4 ARK2C ARL14 ARMH1 ARSI ASCL5 ASRGL1 ATP10B ATP13A4 ATP13A5 B3GALT5 B4GALNT1 BANK1 BARX1 BASP1 BATF BCAR3 BCAS1 BCHE BCL2 BCL2L14 BCO1 BEST2 BIRC2 BLK BRME1 BTLA BTNL9 C11orf16 C11orf21 C11orf87 C16orf89 C1GALT1C1L C1QL4 C1QTNF4 C2CD4B C3orf70 C5orf46 C7 C8G CALHM1 CALML5 CAMK2N1 CAPN14 CARMIL2 CAV1 CCBE1 CCDC60 CCER2 CCL19 CCNA1 CCNI2 CCR2 CCR4 CCR5 CCR7 CD177 CD19 CD2 CD22 CD247 CD27 CD28 CD37 CD3D CD3E CD3G CD40LG CD48 CD5 CD52 CD6 CD79A CD79B CD8A CD8B CD8B2 CD96 CDH13 CDH2 CDKN2C CEACAM21 CEACAM5 CEACAM7 CEP126 CES3 CFAP300 CFAP58 CGB5 CGB8 CHDH CHGA CHGB CHPF CHRNA6 CHRNA9 CHRNG CHST4 CIBAR2 CIITA CIMIP2C CLCA4 CLDN10 CLDN3 CLDN6 CLEC10A CNFN CNGB1 CNTD1 COL10A1 COL17A1 COL28A1 COL2A1 COL4A4 COL4A6 COL5A3 COL6A6 CORO1A CORO2B CPNE5 CR2 CRB2 CREB5 CREG2 CRNN CRTAM CRYM CSDC2 CSF2 CSF2RB CSPG4 CST4 CTSV CTSW CXCL13 CXCL17 CXCR3 CXCR4 CXCR6 CYP27A1 CYP2E1 CYP4B1 CYP4F11 CYP4F12 CYP4X1 CYSRT1 CYTIP DACT1 DCBLD1 DCBLD2 DCUN1D5 DEFB124 DERL3 DHRS2 DIO3 DIRAS3 DISP2 DKK1 DKK3 DMRTA2 DNAH14 DNAH5 DNASE1L3 DNER DOC2B DRGX DSCAM DUOX2 DUOXA2 DYNAP EFNB2 EGFR ELFN2 EN1 ENPP6 ENTREP1 EOMES EPHX3 ESR1 EVA1A EXOC3L4 EYA2 F3 FAM133A FAM240C FAM3B FAM3D FAM81A FAP FASLG FATE1 FBN2 FCER2 FCRL3 FCRL5 FCRL6 FCRLA FDCSP FER1L6 FEZ1 FGF19 FGF5 FLRT2 FLT3 FMO3 FN1 FOLR3 FOXA1 FOXA2 FOXC2 FOXD3 FOXI3 FOXJ1 FOXL1 FOXL2 FOXL2NB FREM2 FRMD5 FST FSTL3 FUT3 FUT6 FUT7 GABRP GAL GAL3ST2 GAP43 GAPT GAST GDF6 GDNF GDPD2 GDPD3 GGT6 GLI1 GLI2 GLIS1 GNG8 GOLGA6L7 GP1BA GPAT2 GPR15 GPR171 GPR174 GPR18 GPR25 GPR50 GPR55 GRAP2 GRIA3 GRIN2A GRP GSDME GZMH GZMK GZMM HAL HAS1 HAS2 HCAR1 HECW1 HLF HMGA2 HMSD HMX2 HOXA11 HOXB8 HPCAL4 HPGD HRCT1 HS3ST4 HS3ST6 HSPB3 HTR1D HTR3A HTR7 IBSP ICAM3 IFNG IFNK IGF2BP1 IGFL3 IGFN1 IGLL1 IGLL5 IKZF1 IKZF3 IL11 IL13RA2 IL17RB IL17REL IL19 IL1A IL21R IL24 IL2RG IL31RA IL34 IL36A IL6 INHBA INHBE INSM1 IPCEF1 IRAG2 IRF4 IRF8 IRX1 IRX6 ITGA3 ITGA5 ITGA6 ITGAL ITGB7 ITK ITLN1 JCHAIN JPH3 KANK4 KCNA3 KCNF1 KCNJ18 KCNS1 KDELR3 KEL KIAA1549L KIF1A KISS1 KL KLHDC7B KLHL4 KLK12 KLRB1 KLRG1 KRT13 KRT15 KRT24 KRT33B KRT36 KRT4 KRT78 KRTAP2-3 L1CAM LAMA3 LAMB3 LAMC2 LAX1 LCE3A LCK LDHC LDLRAD1 LGALS2 LGALS4 LHB LHFPL7 LHX1 LHX5 LIF LILRA4 LMX1B LORICRIN LOXL2 LRRC17 LRRC38 LRRN4 LTA LTB LTF LY9 LYPD2 M1AP MAB21L4 MAD1L1 MAGEA10 MAGEA11 MAGEA4 MAGEB2 MAL MAP4K1 MAP7D2 MATN3 MEI1 MFAP5 MGAT3 MIOX MLLT11 MMP1 MMP10 MMP13 MMP16 MN1 MPPED1 MRGPRX3 MROH2A MS4A1 MSC MSGN1 MT2A MUC20 MUC21 MUC4 MUC6 MYB MYCN MYH3 MYL4 MYMK MYO3A MYO7B MYOG MZB1 NAP1L2 NCAM1 NCCRP1 NCF1 NCR3 NECAB2 NEFH NEFL NEFM NGF NKAIN2 NKAIN4 NKD1 NKG7 NKX2-3 NKX2-8 NKX6-1 NLRC3 NOG NOS2 NPPC NPR2 NR3C2 NRG1 NT5E NTMT2 NTSR1 NUGGC OCA2 OR2I1 ORM2 OXER1 P2RY10 P2RY8 P3H2 P4HA3 PAEP PALM3 PARM1 PARP15 PCDHGB1 PCDHGB6 PCP4 PCP4L1 PCSK1N PDCD1 PDE6B PDGFC PDPN PDZK1 PEG10 PENK PGCKA1 PIM2 PITX1 PLA2G2D PLA2G4D PLAC8 PLAU PLIN5 PLPP4 PLPPR1 PMEPA1 PNOC POPDC3 POU2AF1 PPEF1 PPP1R16B PPP4R4 PRKCB PROC PRR20G PRSS23 PRSS27 PRSS36 PSG4 PSG5 PSORS1C1 PTGDS PTHLH PTPRC PTPRN PTX3 PTX4 PYDC1 PYHIN1 RAB37 RAB42 RAB6B RAD9B RANBP17 RASAL3 RASGRP1 RASGRP2 REM1 RFX8 RHBDL3 RHCG RHOH RHOXF1 RND1 RNF128 RNF150 RORB ROS1 RPTN RSPO1 RSPO4 RUFY4 RXFP1 RXRG S1PR4 SACK1E SALL1 SASH3 SCARF2 SCG2 SCG5 SCGB2A1 SCIMP SCN4B SCN5A SCN9A SCNN1B SCNN1G SCT SELL SEMA3A SEMA3C SEPTIN1 SERPINA5 SERPINB11 SERPINB12 SERPINE1 SERPINE2 SERPINI1 SFRP5 SFTA2 SGCE SH2D1A SH2D5 SHANK2 SHISA8 SHISAL1 SIDT1 SIGLEC8 SIM2 SIRPG SIT1 SIX3 SLA2 SLAMF1 SLAMF6 SLC13A5 SLC16A2 SLC1A1 SLC22A1 SLC22A3 SLC26A9 SLC2A4 SLC35F3 SLC35G1 SLC5A12 SLC60A1 SLC6A11 SLC6A15 SLC6A17 SLC6A2 SLC7A11 SLC7A2 SLC7A8 SLCO1B3 SLITRK6 SLURP1 SMC1B SMIM22 SMIM5 SMOC1 SNAI2 SNX22 SNX31 SOHLH2 SOWAHA SOX8 SP5 SP8 SP9 SPACA4 SPANXB1 SPIB SPINK5 SPINK7 SPN SPNS3 SPOCK1 SPOCK2 SPOCK3 SPON2 SPRR2F SPRR3 SRPX ST6GAL2 ST6GALNAC1 ST8SIA2 STAG3 STAP1 STAR STC2 SULF2 SULT1B1 SUN3 SUSD4 SVIP SYCE2 SYCP2 SYNE4 SYNGR3 SYT13 SYT7 TAC3 TAF7L TAGAP TBC1D10C TBX21 TBX5 TCIM TCL1A TCP11 TDRD10 TENM2 TENM3 TENT5C TESPA1 TEX101 TF TFF3 TFPI2 TGFBI TGM6 TH THBS1 THEMIS TIFAB TIGIT TIMD4 TIMP3 TIMP4 TJP3 TLL1 TLR10 TLX3 TMC8 TMEM150C TMEM156 TMEM178B TMEM59L TMEM71 TMEM92 TMIGD2 TMPRSS11A TMPRSS11B TMPRSS2 TMSB15A TMSB4Y TNC TNFRSF12A TNFRSF13B TNFRSF13C TNFRSF17 TNFSF8 TRAT1 TRIM9 TRIML2 TRPC1 TRPV6 TSGA10IP TSPAN2 TSPOAP1 UBASH3A UBXN10 UPB1 VCAM1 VEGFC VEPH1 VGF VNN1 VNN2 VPREB3 VWCE WDFY4 WDR49 WFIKKN1 WNK2 WNT11 WNT7A XCR1 YAP1 YBX2 YPEL1 ZAP70 ZBED2 ZC3H12D ZFP42 ZFR2 ZMAT1 ZNF365 ZNF474 ZNF541 ZNF667 ZNF683 ZNF831 ZYG11A
